Paper: PMC7785291 (part 2 of 2)
Gene lists read by software from the paper's tables and supplementary files (Rummagene). Names were converted to human gene symbols, whatever the organism studied; row order is not kept.

Column: elife-58662-supp1.csv--human_gene_names_primary
Caption: APMS, providing an important positive control (Circled in Figure 3—figure supplement 1C, E; see **Supplementary files 1**)  Table showing orthogroups and proteins with PSMs identified by APMS with Dnai2
Genes (1657): A2ML1, AAAS, AAMP, AAR2, AARS1, AARS2, AARSD1, AASS, ABAT, ABCB7, ABCE1, ABCF1, ABCF2, ABCF3, ABHD10, ABHD14B, ABHD16A, ABI1, ACAA1, ACAA2, ACAD8, ACADL, ACADM, ACADS, ACADSB, ACAN, ACAT1, ACAT2, ACBD3, ACBD6, ACLY, ACO2, ACOD1, ACOT13, ACOT9, ACOX3, ACP1, ACSL1, ACTR10, ACTR2, ADAM10, ADAR, ADD1, ADK, ADNP, ADPGK, ADPRH, ADRM1, ADSL, AFG3L2, AGK, AGL, AGPAT3, AGPS, AHCY, AHSA1, AIFM1, AIMP1, AIMP2, AK2, AK6, AKR1A1, AKT1S1, ALAD, ALDH18A1, ALDH6A1, ALDH7A1, ALDH9A1, ALG3, ALG8, ALKBH8, ALS2CL, ALYREF, AMACR, AMDHD1, AMH, AMT, ANAPC1, ANAPC2, ANAPC5, ANKFY1, ANKLE2, ANKMY2, ANKRD28, ANLN, ANP32B, ANP32E, ANXA1, ANXA3, ANXA4, ANXA5, AP2M1, AP2S1, AP3D1, APAF1, APEX1, API5, APMAP, APOO, APOOL, APPL1, AQR, ARCN1, ARFGAP3, ARFIP1, ARHGAP35, ARHGEF1, ARHGEF2, ARID1B, ARIH1, ARIH2, ARL1, ARL3, ARL6IP5, ARMC6, ARMC8, ARPC2, ARPC3, ARPC4, ARPC5, ASMTL, ASPH, ASPSCR1, ATAD3B, ATF7IP, ATG3, ATG5, ATG7, ATIC, ATP13A1, ATP5F1A, ATP5F1B, ATP5F1C, ATP5F1D, ATP5ME, ATP5MG, ATP5PD, ATP6V1A, ATP6V1D, ATP6V1G1, ATP6V1H, ATPAF2, ATR, ATXN10, AVL9, B3GALT5, BAG6, BBS2, BBS7, BCAP31, BCKDHA, BCL2L13, BCO2, BDH1, BDH2, BIRC7, BLMH, BPNT1, BPNT2, BRAP, BSDC1, BSG, BSN, BTAF1, BUB1, BUB3, C11orf16, C1QBP, C2CD5, CACHD1, CALU, CAPN8, CAPNS1, CAPRIN1, CAPZB, CARM1, CARS1, CARS2, CASP3, CASP6, CASP7, CAST, CAT, CBR4, CCDC124, CCT2, CCT3, CCT4, CCT5, CCT7, CCT8, CD53, CD63, CDAN1, CDC16, CDC23, CDC25C, CDC27, CDC37, CDC42, CDC42EP1, CDC45, CDC5L, CDC73, CDK1, CDK5RAP3, CDK7, CDKAL1, CDV3, CENPU, CEP192, CERT1, CFAP20, CFAP91, CHAF1A, CHAF1B, CHAMP1, CHCHD3, CHORDC1, CHTF18, CIAO1, CIAPIN1, CIMAP2, CIP2A, CIRBP, CISD1, CKAP4, CKAP5, CLEC16A, CLINT1, CLNS1A, CLPB, CLPP, CLPTM1, CLPX, CLTB, CLUH, CLYBL, CMPK1, CNDP2, CNOT1, CNOT10, COG1, COG2, COG3, COG4, COIL, COPA, COPB1, COPB2, COPE, COPS2, COPS3, COPS4, COPS5, COPS6, COPZ1, COQ3, COQ4, COQ6, COQ7, COQ9, CORO7, COX14, COX15, COX4I2, COX6C, COXFA4L2, CPNE1, CPSF1, CPSF2, CPSF3, CPT2, CPVL, CRACDL, CRK, CRKL, CRNKL1, CRYZ, CRYZL1, CS, CSDE1, CSE1L, CSNK1A1, CSNK2B, CSTB, CSTF1, CSTF2, CSTF3, CTBS, CTDP1, CTNNB1, CTR9, CTSB, CTSC, CTTN, CTU1, CTU2, CUL1, CUL2, CUL3, CUL5, CUZD1, CWF19L1, CXADR, CYB5A, CYC1, CYCS, CYFIP1, CYP20A1, CYP7A1, CYRIA, D2HGDH, DAD1, DAGLB, DAO, DAP3, DAPL1, DARS1, DARS2, DBI, DBNL, DBR1, DBT, DCAF1, DCTD, DCTN1, DCTN2, DCTN4, DCXR, DDAH1, DDAH2, DDB1, DDOST, DDRGK1, DDX1, DDX20, DDX4, DDX46, DDX6, DECR1, DECR2, DENR, DERA, DGKQ, DHDH, DHODH, DHRS12, DHRS13, DHRS7, DHRS7B, DHTKD1, DHX15, DHX9, DIS3, DIS3L, DIS3L2, DLD, DLGAP5, DLST, DMAC2L, DNA2, DNAAF1, DNAAF10, DNAAF5, DNAAF8, DNAI1, DNAI2, DNAI4, DNAJA2, DNAJC13, DNAJC17, DNAJC19, DNAJC2, DNAJC7, DNAJC9, DNAL4, DNM1L, DNMT1, DNPEP, DOCK1, DPCD, DPH6, DPM1, DPP3, DRG1, DRG2, DTYMK, DUT, DYM, DYNC1H1, DYNLT1, DYNLT5, DYSF, ECD, ECH1, ECHDC3, ECHS1, ECPAS, ECT2, EDC4, EDEM2, EDEM3, EEA1, EEF1B2, EEF1G, EEF2, EEFSEC, EFL1, EFTUD2, EIF2A, EIF2B1, EIF2B2, EIF2B3, EIF2B4, EIF2B5, EIF2D, EIF2S1, EIF2S2, EIF3A, EIF3B, EIF3D, EIF3E, EIF3F, EIF3G, EIF3H, EIF3I, EIF3J, EIF3K, EIF3L, EIF3M, EIF4A3, EIF4E, EIF4E3, EIF4ENIF1, EIF4G1, EIF4H, EIF5, EIF5B, ELAC2, ELAVL1, ELOC, ELP1, ELP2, ELP3, ELP4, EMC1, EMC2, EML1, EML2, ENAH, ENDOD1, ENOPH1, ENOSF1, EPB41L2, EPRS1, ERCC6L, ERGIC1, ERMP1, ERP44, ESD, ETF1, ETFA, ETFB, ETFDH, ETHE1, EXD2, EXD3, EXOC1, EXOC3, EXOC4, EXOC7, EXOSC10, EXOSC4, EXOSC5, EXOSC7, EXOSC8, EXOSC9, F11R, FAAH, FAAH2, FABP4, FAF2, FAM114A1, FAM162A, FAM185A, FAM3C, FANCI, FARSA, FARSB, FASTKD1, FASTKD2, FASTKD4, FAT2, FBXO21, FDXR, FECH, FEN1, FGFR3, FH, FIG4, FIS1, FKBP10, FKBP2, FKBP3, FKBP8, FLII, FNTA, FNTB, FOCAD, FOXI2, FOXP4, FOXRED1, FRRS1, FTCD, G6PD, GAA, GABPA, GADD45GIP1, GAK, GALC, GALK1, GALK2, GALT, GAPVD1, GART, GATAD2A, GATB, GBA1, GBA2, GBE1, GBF1, GCAT, GCDH, GCLC, GCN1, GEMIN2, GEMIN4, GEMIN5, GEMIN8, GET3, GET4, GFM2, GFUS, GINS1, GLDC, GLG1, GLMN, GLMP, GLOD4, GLOD5, GLRX, GLRX3, GLRX5, GLUL, GMDS, GMPPA, GMPS, GNAI2, GNAO1, GNL1, GNPAT, GOLGA4, GORASP2, GOT2, GPAA1, GPI, GPN1, GPN2, GPN3, GPNMB, GPS1, GPX4, GPX7, GRHPR, GRIPAP1, GRN, GRPEL1, GRWD1, GSR, GSTCD, GSTK1, GSTZ1, GTF2B, GTF3A, GTPBP10, GTPBP6, GTSF1, GUCY2C, H6PD, HABP4, HACL1, HADH, HADHA, HADHB, HAGH, HAL, HAS1, HAT1, HAUS6, HAUS8, HAX1, HBS1L, HBZ, HCCS, HCFC1, HDHD3, HDLBP, HEATR3, HEBP2, HECTD1, HGH1, HGS, HIBADH, HIBCH, HIF1AN, HIP1R, HLCS, HM13, HMGB2, HMGB3, HNRNPA0, HNRNPAB, HNRNPD, HSD17B10, HSD17B12, HSD17B4, HSD17B7, HSD17B8, HSDL2, HSPA14, HSPA5, HSPA9, HSPBP1, HSPD1, HSPE1, HTATSF1, HTRA2, HTT, HUWE1, HYOU1, IARS1, IARS2, IBA57, IDE, IDH3A, IDI1, IFI30, IFT56, IFT74, IKBIP, IKBKG, ILF2, ILF3, ILK, IMMT, IMPDH1, IMPDH2, INF2, INTS11, INTS4, IPO11, IPO13, IPO9, IRF2BP2, ISOC1, ISOC2, IST1, ITGB1, ITGB3BP, IVD, IVNS1ABP, IWS1, JUP, KARS1, KASH5, KCMF1, KCNJ13, KDM1A, KDSR, KHSRP, KIAA1671, KIF11, KIF15, KIFAP3, KIFBP, KIFC3, KLF4, KLHDC4, KLHL6, KNTC1, KPNB1, KRTCAP2, KTN1, L2HGDH, LAMP1, LAP3, LARS1, LARS2, LASP1, LCMT1, LCTL, LEMD1, LETM1, LGALS12, LGALS3, LIG1, LIN28A, LMAN1, LMF2, LNPK, LONP1, LRPAP1, LRPPRC, LRRC1, LRRC40, LRRC47, LSM14A, LSM4, LSM6, LSM7, LSS, LTA4H, LTN1, LYSMD2, LZTFL1, M6PR, MACROD1, MACROD2, MAD1L1, MAD2L1, MADD, MAEA, MAIP1, MALT1, MAN2C1, MANF, MAP4K4, MAPK1IP1L, MAPKAPK5, MARCKS, MBOAT7, MCCC1, MCCC2, MCM2, MCM3, MCM4, MCM5, MCM6, MCM7, MCMBP, MCU, MCUB, MDH1, MDH2, ME2, MEAK7, MECR, MELK, METAP1, METAP2, METTL13, MGST3, MICOS13, MICU1, MIER1, MIF, MIPEP, MLEC, MMAB, MMP21, MMS19, MMUT, MOCS3, MOGS, MON2, MOV10, MPC2, MPI, MRI1, MRPL1, MRPL10, MRPL11, MRPL12, MRPL13, MRPL15, MRPL16, MRPL17, MRPL18, MRPL19, MRPL2, MRPL21, MRPL22, MRPL23, MRPL24, MRPL27, MRPL28, MRPL3, MRPL32, MRPL37, MRPL38, MRPL39, MRPL4, MRPL43, MRPL45, MRPL47, MRPL49, MRPL53, MRPL58, MRPL9, MRPS10, MRPS11, MRPS15, MRPS16, MRPS17, MRPS18A, MRPS2, MRPS22, MRPS23, MRPS25, MRPS26, MRPS27, MRPS28, MRPS30, MRPS31, MRPS34, MRPS35, MRPS5, MRPS6, MRPS7, MRPS9, MSH2, MSH6, MSTO1, MT-CO2, MT-ND2, MT-ND3, MTAP, MTDH, MTFR1L, MTHFSD, MTIF2, MTOR, MTPAP, MTR, MTREX, MTX2, MVP, MYEF2, MYG1, MYL6, MYO19, NAA35, NAA40, NAA50, NAE1, NAGA, NAGK, NAMPT, NANS, NAPG, NARS1, NASP, NAXE, NBAS, NCAPD2, NCAPD3, NCAPG, NCAPH, NCBP1, NCDN, NCKIPSD, NCLN, NCSTN, NDC1, NDUFA10, NDUFA11, NDUFA12, NDUFA13, NDUFA2, NDUFA5, NDUFA6, NDUFA7, NDUFA8, NDUFA9, NDUFAF3, NDUFAF4, NDUFAF7, NDUFB10, NDUFB4, NDUFB5, NDUFB8, NDUFB9, NDUFS1, NDUFS2, NDUFS3, NDUFS4, NDUFS5, NDUFS6, NDUFS7, NDUFS8, NDUFV1, NDUFV2, NDUFV3, NECTIN2, NEDD8, NEK9, NELFCD, NEMF, NEU1, NF1, NFU1, NGLY1, NHSL2, NIF3L1, NIT2, NKRF, NLE1, NMD3, NME4, NME8, NMRAL1, NNT, NOB1, NOLC1, NOP56, NOP58, NPC1L1, NPEPL1, NPEPPS, NPHP1, NPL, NPLOC4, NPM1, NPM2, NPM3, NRBP1, NRF1, NSDHL, NSF, NSUN2, NT5DC1, NTAQ1, NUBPL, NUCLEOLIN, NUDC, NUDCD1, NUDCD3, NUDT9, NUMA1, NUP107, NUP133, NUP153, NUP155, NUP160, NUP188, NUP205, NUP214, NUP43, NUP50, NUP54, NUP58, NUP85, NUP88, NUP93, NUP98, OAT, OCIAD1, OCLN, ODAD4, ODR4, OGA, OGT, OLA1, OPA1, OPA3, OPLAH, OR5V1, ORC2, ORC3, OSGEP, OSTC, OTOGL, OTUB1, OTULIN, OXA1L, OXCT1, P3H1, PABPC1L, PABPN1L, PAF1, PAFAH1B1, PAFAH1B2, PAICS, PAN2, PAN3, PANK4, PARK7, PARN, PARP1, PARP14, PARP2, PARS2, PASK, PATL2, PBDC1, PBK, PC, PCBD2, PCBP3, PCCA, PCCB, PCID2, PCMT1, PCNA, PCYOX1, PDCD4, PDCD6IP, PDF, PDHB, PDIA3, PDIA4, PDIA5, PDIA6, PDLIM5, PDP1, PDPR, PEBP1, PECR, PELP1, PEPD, PEX16, PFAS, PFN1, PFN2, PGAM5, PGD, PGGT1B, PGM3, PGRMC1, PGRMC2, PHAX, PHB1, PHB2, PHF10, PHGDH, PHKB, PHPT1, PHYHD1, PI4KB, PIGS, PIGT, PIH1D1, PIK3R4, PIKFYVE, PIP4K2C, PISD, PITHD1, PITPNB, PITRM1, PLAA, PLAT, PLCB4, PLK1, PLPBP, PLRG1, PMPCA, PNKP, PNOC, PNPLA8, POGLUT1, POLA1, POLA2, POLD1, POLD2, POLD3, POLE, POLE2, POLR1A, POLR1C, POLR2A, POLR2B, POLR2C, POLR2E, POLR2H, POLR3A, POLR3B, POLR3E, POR, PPAT, PPCS, PPIB, PPID, PPIH, PPIL3, PPIL4, PPM1A, PPM1B, PPM1G, PPME1, PPOX, PPP1CB, PPP1CC, PPP1R13L, PPP1R7, PPP4C, PPP4R2, PPP5C, PPP6C, PPTC7, PRDX3, PRDX4, PRDX5, PRDX6, PREP, PRIM2, PRKAA1, PRKCSH, PRKDC, PRMT3, PRMT5, PROM2, PRPF19, PRPF31, PRPF38B, PRPF39, PRPF6, PRPF8, PRR36, PRSS16, PRXL2B, PSAP, PSAT1, PSMA1, PSMA2, PSMA3, PSMA4, PSMA5, PSMA6, PSMB1, PSMB2, PSMB3, PSMB4, PSMB6, PSMC1, PSMC2, PSMC3, PSMC4, PSMC5, PSMC6, PSMD1, PSMD10, PSMD11, PSMD12, PSMD13, PSMD14, PSMD2, PSMD3, PSMD4, PSMD5, PSMD6, PSMD7, PSMD8, PSMD9, PSME1, PSME2, PSME3, PTCD3, PTER, PTGES2, PTGES3, PTGR1, PTGR2, PTPA, PTPN23, PTPN9, PTTG1IP, PUF60, PUS1, PUS7, PWP1, PWWP2B, PYCR3, QDPR, QKI, QPCT, QRICH1, RAB10, RAB11A, RAB11B, RAB14, RAB18, RAB24, RAB32, RAB33B, RAB3GAP1, RAB3GAP2, RAB7A, RABGGTA, RABGGTB, RACK1, RAD50, RAE1, RAN, RANBP1, RANGAP1, RAP1GDS1, RAPGEFL1, RAPH1, RARS1, RASA1, RASL11A, RBBP8NL, RBCK1, RBFA, RBM22, RBM39, RBM45, RBM47, RBM8A, RBP2, RCC1, RCC2, RCN2, RCN3, REEP5, REEP6, RETREG3, REV3L, REXO2, RFC1, RFC2, RFC3, RFC4, RFC5, RFX2, RHEB, RHEBL1, RHOA, RIDA, RIF1, RINT1, RIOK3, RNASEH2A, RNF112, RNF14, RNF20, RNF7, RNLS, RNMT, ROMO1, RPA1, RPAP1, RPAP3, RPIA, RPL10A, RPL11, RPL12, RPL13, RPL14, RPL15, RPL17, RPL18, RPL18A, RPL19, RPL21, RPL22, RPL23, RPL23A, RPL24, RPL27A, RPL28, RPL29, RPL30, RPL31, RPL34, RPL35, RPL35A, RPL36, RPL37A, RPL38, RPL4, RPL5, RPL6, RPL7, RPL7A, RPL8, RPLP2, RPN1, RPN2, RPS11, RPS12, RPS13, RPS14, RPS15, RPS15A, RPS16, RPS17, RPS18, RPS19, RPS2, RPS20, RPS21, RPS23, RPS24, RPS25, RPS28, RPS3, RPS3A, RPS4X, RPS5, RPS6, RPS6KA3, RPS7, RPS8, RPS9, RPSA, RPTOR, RRBP1, RRM1, RSU1, RTCA, RTCB, RTN3, RTN4, RTN4IP1, RUVBL1, RUVBL2, S100A11, SACM1L, SAE1, SAMM50, SARDH, SARNP, SART3, SBDS, SCAMP2, SCAMP3, SCCPDH, SCFD1, SCFD2, SCO1, SCP2, SCPEP1, SCYL1, SDCBP, SDF4, SDHA, SDHB, SDR16C5, SDR39U1, SEC13, SEC22B, SEC61B, SEC63, SELENOO, SEPTIN2, SEPTIN7, SERBP1, SERPINC1, SERPINH1, SERPINI2, SF1, SF3A1, SF3A3, SF3B1, SF3B2, SF3B3, SF3B4, SFPQ, SFXN2, SGSM3, SGTA, SH3BP4, SH3GLB1, SIRT4, SIRT5, SIVA1, SKIC2, SKIC3, SKIC8, SLBP, SLC12A9, SLC25A10, SLC25A11, SLC25A20, SLC25A21, SLC25A3, SLC2A2, SLC7A6OS, SLC7A9, SLMAP, SMAD4, SMARCAD1, SMARCB1, SMC2, SMC4, SMCHD1, SMG1, SMIM20, SMOX, SMYD2, SND1, SNRPA1, SNRPD1, SNRPD2, SNRPD3, SNRPE, SNRPF, SNX5, SNX9, SOD1, SOD2, SORD, SP3, SPCS3, SPG7, SPR, SPTLC1, SRP54, SRP68, SRP72, SRPRA, SRPRB, SRRT, SRSF1, SRSF5, SSBP1, SSR1, SSR3, SSR4, SSRP1, SSUH2, ST14, STAP1, STAU1, STAU2, STBD1, STIM1, STIP1, STK36, STMN4, STOML2, STX18, STX7, SUB1, SUCLG1, SULT6B1, SUMF1, SUOX, SUPT16H, SURF4, SVIL, SYMPK, SYNGR1, SYPL1, TACC3, TALDO1, TARBP1, TARDBP, TBC1D23, TBC1D24, TBC1D5, TBCB, TBCD, TBL1XR1, TCERG1, TCP1, TERB1, TES, TFG, TGM1, TGOLN2, TGS1, THG1L, THNSL2, THOC1, THOC5, THOC6, THUMPD3, TIA1, TIMELESS, TIMM29, TIMM44, TIMM50, TLDC2, TM9SF3, TMED10, TMEM126A, TMEM200C, TMEM214, TMEM33, TMPO, TMPRSS4, TMX1, TMX2, TMX3, TNPO3, TOMM70, TP53I3, TP53RK, TPI1, TPP2, TPR, TRAP1, TRAPPC11, TRAPPC12, TRAPPC13, TRAPPC3, TRAPPC8, TRIM28, TRIM29, TRIP13, TRMT1L, TRMT6, TRMT61A, TRMU, TSC1, TSC2, TSFM, TSG101, TSKU, TSLIG1, TSLIG3C, TSN, TSNAX, TSPAN3, TSTD3P, TTC27, TTC28, TTC5, TTK, TTLL10, TTLL12, TUBA8, TUFM, TXN, TXNDC17, TXNDC5, TXNDC9, TXNL1, TXNRD2, TYMS, TYRP1, TYW2, U2AF2, UBA2, UBA5, UBE2I, UBE2K, UBE2N, UBE2V1, UBE3A, UBE4A, UBE4B, UBLCP1, UBR5, UBXN1, UBXN4, UCHL1, UCHL3, UCHL5, UFD1, UFL1, UGDH, UGP2, UIMC1, UMPS, UPB1, UPF1, UPK1A, UPK3A, UQCC1, UQCR10, UQCRC2, UROC1, UROD, USO1, USP10, USP14, USP40, USP47, USP48, USP5, USP7, VAC14, VAMP3, VAPB, VAT1, VBP1, VCL, VCP, VDAC1, VMA12, VMP1, VPS11, VPS13A, VPS13C, VPS16, VPS26C, VPS28, VPS29, VPS33B, VPS35, VPS35L, VPS36, VPS37A, VPS50, VPS51, VPS52, VPS53, VPS9D1, VRK3, VTA1, VWA5A, WAPL, WARS1, WDHD1, WDR1, WDR33, WDR44, WDR91, WFS1, WLS, XAB2, XPNPEP1, XPO1, XPO5, XPO6, XPOT, XRCC5, XRCC6, XRN2, XYLB, YARS1, YBX1, YBX2, YIF1B, YJU2, YWHAE, ZC3H10, ZC3H15, ZC3HC1, ZCCHC8, ZFPM1, ZFYVE27, ZMPSTE24, ZNF207, ZNF326, ZNF346, ZNF638, ZNHIT2, ZP2, ZPR1, ZSWIM9, ZWILCH, ZYX
